Paper: PMC10765109
Source: Rummagene, which extracts columns of genes from supplementary tables. Genes are given as human symbols even where the study used another organism, and not in the table's order.

Column: main.nxml--No
Caption: **Table 3**  The particle size, zeta potential values, PDIs, and EE% of Curcumin-loaded Spanlastic formulaeF1F2F3F4F5F6F7F8F9F10F11F12
Genes (10): ATP5PF, F10, F11, F12, F2, F3, F5, F7, F8, F9
